Paper: PMC5816714
Gene lists read by software from the paper's tables and supplementary files (Rummagene). Names were converted to human gene symbols, whatever the organism studied; row order is not kept.

Column: v1.xml-Table_2-Gene_name; v1.xml-Table_3-Gene; v1.xml-Table_4-Gene
Genes (8): ACACB, ANK2, DIS3L, LRP4, OSBPL1A, PLEKHH1, PLLP, UGT1A3
